Paper: PMC4698288
Gene lists read by software from the paper's tables and supplementary files (Rummagene). Names were converted to human gene symbols, whatever the organism studied; row order is not kept.

Column: 439_2015_1615_MOESM5_ESM.xls-TrainingDataset-Locus
Caption: Supplementary material 5 (XLS 567 kb)
Genes (10): MT-ND3, MT-CO1, MT-ND2, MT-ND4, MT-ND4L, MT-CYB, MT-ATP6, MT-ND6, MT-ND5, MT-ND1

Column: 439_2015_1615_MOESM4_ESM.xls-BloodSpecific-locus
Caption: Supplementary material 4 (XLS 1978 kb)
Genes (13): MT-ATP6, MT-ND1, MT-CYB, MT-ND2, MT-CO3, MT-ND3, MT-ATP8, MT-CO1, MT-ND5, MT-ND4L, MT-CO2, MT-ND4, MT-ND6

Column: 439_2015_Article_1615.nxml--Locus_1
Caption: MCHS, all mapping on non-haplogroup-defining sites (Fig. 3a). The lack of somatic variants in **4**  List of tumor-specific non-synonymous variants prioritized in COAD samplesMT-ND4MT-ND1MT-CYB0.0000MT-ND5MT-CO3MT-ND2MT-CO1MT-CO2MT-ND3
Genes (5): MT-ND2, MT-ND4L, MT-ND3, MT-ND1, MT-ND4

Column: 439_2015_Article_1615.nxml--Locus
Genes (9): MT-ND3, MT-ND5, MT-ND2, MT-ND1, MT-CO2, MT-ND4, MT-CYB, MT-CO3, MT-CO1
